Paper: PMC7151844
Gene lists read by software from the paper's tables and supplementary files (Rummagene). Names were converted to human gene symbols, whatever the organism studied; row order is not kept.

Column: main.nxml--Immune_Factor
Caption: TFG-β, TNF, CD80, CD86, CD40, macrophage colony-stimulating factor (M-CSF), NFATc, and vitamin D. (See **Table 103-4**)  Role and Function of Immune Factors in OsteoimmunologyRANKRANKLOPGM-CSFTNFTGF-βBlimp-1Bcl-6IL-1IL-6IL-10Vitamin DEstrogensIL-17IL-18
Genes (9): IL10 IL17A IL18 IL1B IL6 TNF TNFRSF11A TNFRSF11B TNFSF11
